Gene lists read by software from the paper's tables and supplementary files (Rummagene). Names were converted to human gene symbols, whatever the organism studied; row order is not kept.

Genes (27): MBL2 PRDX2 SELENOP PNKP GPX2 SGK2 DUOX1 DUSP1 PRDX5 GPX1 CCS CAT ALOX12 OXR1 GPX4 KRT1 RNF7 NUDT1 EGFR DYNLL1 GPX5 GLRX2 HSP90AB1 TESMIN NOS3 SIRT2 AKT1
Column: v1.xml-Table_2-Gene_Symbol; v1.xml-Table_3-Gene_Symbol; v1.xml-Table_4-Gene_Symbol

Paper: PMC6002888
